Source: Rummagene, which extracts columns of genes from supplementary tables. Genes are given as human symbols even where the study used another organism, and not in the table's order.

Genes (8): CD200R1, CD244, CD69, IFNAR1, NCR1, NOTCH1, NOTCH2, NOTCH3
Column: jin-2024-0016-0001-542078.nxml-Table_1-Variable_1

Genes (7): CD200R1, CD69, IFNAR1, NCR1, NOTCH1, NOTCH2, NOTCH3
Column: jin-2024-0016-0001-542078.nxml-Table_1-Unnamed_3

Paper: PMC11644122
